Paper: PMC5470989 (part 3 of 11)
Gene lists read by software from the paper's tables and supplementary files (Rummagene). Names were converted to human gene symbols, whatever the organism studied; row order is not kept.

Column: oncotarget-08-34534-s015.xlsx-Table_S25-Genes_only_downregulated_in_late-stage_cancers_compared_to_early-stage_cancers
Caption: we also identified a number of genes consistently upregulated or downregulated in highly-advanced cancers (**Supplementary Tables 24**)
Genes (1861): AKR1D1, HEMGN, MAPK10, NLRC3, SCARA3, SLC26A4, MSX1, ARHGEF28, CACNG1, RNF43, NXF3, ALDH6A1, DTX3, TTC24, ARHGAP9, FAM86B2, GNE, ATP13A4, CTSA, AKR1E2, EHHADH, F11, SACK1C, OXT, FBXO33, FLVCR2, GRM3, GRK5, HSD17B13, FBXO5, GNMT, GALNT9, EVA1C, KCNA3, HFE, LRRC46, AGBL2, PCDHB15, AIF1L, SLC27A2, TMEM25, SLC46A2, HPX, PDE8B, ZNF418, CHST9, SLCO1B1, CYP2C19, PLA2G4A, SYN3, ACER1, SRL, PIP5K1B, CHGB, CMYA5, KIF19, GRIA2, TAFA1, SLC9A3, AMY1A, PLEKHA7, PKD2L1, NKAPL, SLC46A3, FRMD1, SMAGP, SHISA2, TTC39C, C16orf54, GRAMD1C, SLC5A1, PIK3CG, SRD5A2, CFAP43, EYA2, PDSS2, CCDC68, FRMD3, ANAPC4, ADGRF3, LCK, CTF1, LRRC18, ARRDC5, TSKS, C20orf203, SLC6A18, GPA33, INTS6L, CRACR2B, CABP1, SLC13A1, COX6A2, STK36, SELL, TFR2, RAB25, ADGRV1, NHERF4, SLC17A2, RAB20, ADCYAP1, SEMA6D, ANKUB1, C22orf15, DENND1C, PYY, LYNX1, FAM3D, HOXB6, MST1, UNC79, AQP3, FCN2, BANK1, CENPV, SEC31B, ZNF22, NOSTRIN, SYTL1, UBE2J1, ABAT, GLYATL2, COL4A4, APOBEC4, FOS, HSD11B2, TPO, RCSD1, BMP5, CAPN14, MMRN2, LIPE, TPPP3, RIPOR3, ODAD4, HPGDS, PSD4, KIF13B, EPB41, SARDH, MYBPC2, MYOZ1, GPR62, TREH, L2HGDH, DCAF4L1, GFI1, SH2D3C, C9orf50, UGT2A1, CYP4A11, ZG16B, THEMIS, CLDN8, MYH14, NMRK2, FTCD, SRGAP3, ENO3, LMTK3, AMIGO2, PEX5L, ZKSCAN7, A1BG, SPMIP8, CLEC3B, RGN, SLC2A9, UGT2B7, TSPAN32, NAT8, HPDL, VPREB3, KIT, TMEM171, GRHL1, RANBP17, SLC43A2, HRG, LECT2, MYB, FOXJ1, PLEKHB1, PLIN5, C8B, CYP3A5, CRIP3, SLC6A16, RAB19, CBLC, CNMD, FAM81B, ATP2A3, IL16, ATG16L2, GLDC, HPN, CYP2U1, GLYCTK, ARMC3, FN3K, SSH2, CDH4, RNASE1, PON1, ASB12, MYH4, CYP2A6, CFD, DUSP15, PRR15L, COL9A2, HOXB5, PPFIBP2, LRRC56, PTPRC, RHCE, CYP2C8, PDK4, CCL16, IHH, SYTL2, DACT2, KIF21B, PCK1, HBG2, PIK3CD, SLC7A6, CYP4F12, AZGP1, LEAP2, ZNF549, ATP2C2, ARHGAP30, DNAI7, ETFDH, CCDC39, RTP5, CEL, TBX6, SATB1, SIGLEC8, ALDH1A3, MYH6, BMERB1, AMT, ZNF320, GAB2, CXCL3, PKIG, OVGP1, ADAMTS19, ADAM28, RDH16, RIPOR2, ALS2CL, APOC4, UBXN10, KCNE3, ARHGAP45, ARHGEF6, WSCD1, TLDC2, MYL2, CACNA1D, LMBRD1, CITED4, ITPR2, MTA3, PAK5, CFAP107, RSPH10B2, ATP1A2, PTGDR2, C14orf180, ABCG5, CXCR4, SERPINA11, AXIN2, KBTBD8, ADRB2, ALPK3, ARHGEF16, MYH13, APOBEC2, SPAG8, TRIM10, KCNH4, CD200, MYADML2, BDH1, SPAG17, C1orf87, DMTN, TRPM4, PTBP2, CAND2, ZNF763, ZNF660, TNNI3, CA4, CASZ1, HRC, ZNF440, INTS9, TLE4, CLDN14, KLKB1, ZNF135, GYPA, TJP3, DMC1, MTUS2, ZNF681, C16orf86, TINAG, SH3GL2, AGBL1, TTR, PLEKHG7, ABCA9, PTK2B, MPV17L, BCL2L15, LCT, ALDH8A1, PLEKHG6, ACSM6, FRMPD2, CHIT1, FCRL1, TTLL10, SCGB1D4, NUTM2F, SLC22A10, CDIP1, TMPO, KCNRG, CCR7, CUX2, ITGAD, GRIA4, MMEL1, ANXA3, CFAP73, C17orf107, NCR3LG1, GPR173, DMGDH, HAS3, SERPIND1, SNTG1, VMAC, DMBT1, CAPN13, SLC27A5, EPPK1, ITGB8, F9, SPA17, CRIPTO3, CARD6, LMOD3, MS4A1, PKLR, CD79B, MTLN, SERPINA5, FAM167A, STARD10, C1orf226, AADAT, SERP2, CRYGN, TTN, SSTR3, LAMB4, FHDC1, ABCC6, SIDT1, TMC4, USP44, ABCG2, SORBS2, APOM, LRP2BP, KLRB1, SLC40A1, SORCS1, IL33R, TNFAIP8, TNFSF8, ZNF684, PYROXD2, NR3C2, ACSM2B, TFF1, KLHL31, FERMT3, BAHCC1, MUSTN1, BICDL2, STAP1, ZNF84, HNF4G, TOP2B, SERINC2, ARHGEF19, WNT1, CFAP58, MAP3K19, TTLL2, SRPK3, ESYT3, PCK2, CFH, TCTA, ORM2, DOCK8, LRRC74B, C3orf18, KCNH7, FBXL12, TMEM114, CCDC9B, GKAP1, RORC, FKBP1B, OTUD7A, YIPF7, ZNF234, PKHD1L1, KLF8, TBX22, ANG, FAAH, SCN10A, ATP6V0A4, ACAD8, MUC5B, CPO, HBG1, PSORS1C2, FABP4, KLK14, RIIAD1, TFAP2B, FZD1, STAC3, KRTAP5-10, BCL2L10, RAB37, FGD3, GALNT7, ARHGDIB, AJAP1, ODAM, JHY, LRFN2, MROH8, LRP1B, SNRK, M1AP, PIGR, IL27, NR1I3, CHAD, ST14, HEPACAM2, SHROOM3, SDK2, OCLN, TSLP, INKA1, RASSF5, ODF2L, CCNP, NELL1, KATNAL2, GAS2L2, KLHL40, TMEM252, VAV1, IRAG2, HGD, PPP1R3C, COX6B2, RGL4, PALMD, SLC22A24, CFAP46, C10orf71, PTPRB, CFAP90, SACK1F, ARVCF, SFTPC, MASP2, CHRNA3, ANGPT1, IL33, NHLRC4, EGFL8, OPALIN, SPMIP6, JMJD7-PLA2G4B, SKAP1, SPP2, WFIKKN1, PJVK, CMTM3, ACAT1, MYH8, LIX1, IGLL1, CALN1, MST1R, CD164L2, HAO2, ACMSD, DHRS1, B3GNT7, RADX, P2RY8, CDH26, CASR, P2RX6, SLC2A2, NXPE3, SBK1, RASL10A, SLC1A3, MTF2, AGR3, TNNI2, ERN2, ZNF415, KAT2B, LAMC2, MS4A15, C4BPA, DYNLT4, PM20D1, PROM2, ABCA6, MAGIX, GDF11, GATB, RPS6KA6, CDR2, C5orf63, ZFP69, CRACDL, SCN2B, MYCN, CYP39A1, COQ8A, GOLGA6L10, C4BPB, FAM216B, CAMK4, HABP2, PIK3R5, ANKRD66, DUOX1, PHGR1, VAMP1, UCP2, RAP1GAP2, VSTM2A, KCNS1, MAPK4, TCF7, DPYS, BMP6, RSPH1, FUOM, GSTA2, SLC4A4, FITM1, KLHL32, CHRND, EVPLL, SPTLC3, ATP10B, CPT1B, CA6, BCL2L14, COL6A5, BARX2, VWA3A, PPP1R3G, PKNOX2, KLHL6, AVPR1A, PLPP2, SLC22A16, DMRTC1B, CTSF, SLC39A4, SCN11A, HHATL, LY6D, DNAAF6, CRIP1, TRIM15, ACTA1, SLC25A47, SASH3, SOWAHA, PIPOX, ADGB, ZNF439, ICOS, ASRGL1, TMEM140, TP63, MICB, F7, TMEM71, MIA, SMIM24, DCST2, DGKE, CYP27C1, PLCD3, RANGRF, AKR1C4, GRID2IP, IL20RA, SOSTDC1, WNT5A, FLI1, MYH3, CLEC9A, NWD1, LRRC43, FBP1, KCTD14, SLC22A12, CRHBP, CATIP, CAPNS2, SULT2A1, IYD, ZNF211, DGKD, HMGCS2, TMEM101, ZFP28, TBC1D4, FRAT1, SLC15A3, VNN2, ID1, LCP1, APOF, PRKACB, TET1, MYO15B, EMCN, HLA-G, UGT8, TMEM82, ADAMTS8, ACOXL, GPLD1, ARPP21, TNNI3K, MAP7, PVRIG, DPEP2, PDE7B, UQCC1, TNFSF13, TMPRSS2, FMO3, SPINK7, AFF3, FMNL1, TUBAL3, C9orf152, GPM6B, CFAP157, MAPRE2, STK33, RAG2, GIMAP6, IFNLR1, TMEM125, SLC18A2, LHFPL3, KLF4, EDN2, HOXB3, PADI4, CFAP45, RASSF6, RIDA, AGR2, REEP6, MORN5, MYOT, SERPINF2, MYH7, PCDHGB5, BTNL9, CECR2, MIMS2, TRDMT1, RBFOX1, CACNB2, CKB, MBLAC2, ACSM2A, RASGRP1, ZNF177, CYP4Z1, RIMS3, MFNG, ATP8A2, LFNG, ST6GALNAC1, FAM50B, OAS1, WFDC12, REG4, SLC47A1, EXOC3L2, MYL3, MGAM, KRT1, TTC22, SERPINA10, EPHA7, VIPR1, IMPG1, MMP15, NRXN3, SELENBP1, NMT2, DNALI1, TBX3, NLRP9, ATP6V0D2, SLC22A25, ZNF572, TMEM174, G6PC1, ADAMTS17, ASTL, TMOD1, SYBU, SPTBN5, CWH43, LY6G5B, KCTD19, KL, LDB3, NICN1, LRRC8D, NME5, ZNF582, TRIM50, PDE6G, SCGB2A1, AGMO, ANXA4, CFAP70, SERPINA6, SHMT1, GSTO2, CEBPE, OVOL1, UTS2R, SLAIN1, CXCR5, RNF183, THNSL2, TEC, AK7, LENG9, ASPG, STAG3, ZNF772, ORM1, ESRP1, CD247, MASP1, ALDH7A1, SLC15A2, SYNGR1, CD3G, PCP2, TFAP2E, RS1, ZSCAN4, IRF6, WDR72, BEST3, HPGD, DAZ1, SLC25A35, ZNF280D, SLCO2A1, IL12RB2, CDHR2, EDAR, PILRB, ACADL, ZNF662, TNNI1, ACSM1, FBXO40, KCNE1, COLEC11, NKAIN3, DNAH9, SLC26A7, CX3CR1, GRAP2, CETP, CCDC33, ZNF541, AGAP2, GAPT, SLC14A2, SLC2A12, GAB1, ADH4, FUT2, SLC8A3, GBA3, IQGAP2, DPF3, GPD1, C1QL3, BAMBI, EVC2, HACD1, PPP1R3A, EDN3, SLC5A7, NLRP6, PPM1N, ZNF560, SULT1A2, TMOD4, GJB1, RCAN1, VILL, CFAP100, PRRG2, LRRC34, LARGE2, CYP8B1, B3GALT2, RTKN2, FAM78A, RETREG1, SGSM2, ZNF432, KCNK5, SLC10A4, TSPAN1, GPR17, CCDC146, AQP5, ZIK1, RORA, GPR39, RGS12, TLE2, COL9A1, CCSER1, MROH9, MTUS1, CNGA4, RGS10, ABCB11, ITPRID1, SAXO2, CLEC2B, ARHGAP15, TFCP2L1, AKR7A3, TMEM178A, FOSB, CYP7A1, PPM1E, SAPCD1, NUGGC, MYO7B, DNAJC28, SYNE4, ATOH8, GIPR, SDR42E1, AGXT2, ANGPTL3, HNF1A, TRDN, CYP3A4, CGN, ILDR1, HCAR3, POU2AF3, MCF2L, TCF12, FAM169A, KLF15, ZNF471, KANK3, TNFRSF17, ZNF671, CYP2A7, EEPD1, CCN6, ZNF737, CYSRT1, DLEC1, TCAP, TP53AIP1, GDA, DUOX2, ERLN, MMP26, ASPDH, CD300LG, GPCPD1, HEBP1, IRX5, GLS2, PIK3C2B, RDH5, XIRP2, ZNF789, CCND2, NRAP, UPB1, RASEF, NLGN2, GPR18, CDH16, MATCAP1, ESR2, LRRC36, HSF5, C1orf210, ZNF331, DDO, P2RY4, TBC1D1, ITK, SAT1, CCDC13, RND1, CFAP77, PLA2G12B, USP2, HS3ST1, TTF2, FBXL17, SPNS3, TMEM163, CRACR2A, DMRTA1, GALNT3, EPHB6, TSPOAP1, PON3, TRPM3, ZNF625, SLURP1, ZMYND12, EDEM1, CLEC10A, FCRL3, PLGLB2, ARHGEF38, TRAT1, WNT8B, MPPED2, PITPNM3, CYP4A22, ATP2B2, SBF1, TFF2, SMYD1, SECTM1, SIAH3, GNG2, TXLNB, UGT2B28, ULK2, OTC, COL25A1, TESPA1, DRICH1, WFDC6, STX19, DRC2, NMNAT2, EIF4EBP3, MYOZ2, CD5, WDR31, SMTNL1, DNAH2, ABHD1, LRRIQ3, SULT1C4, C11orf52, NFE2, MS4A8, GPR174, PROM1, CYP3A43, GPER1, DST, PTPRN2, ST3GAL5, CATSPERD, HOMER2, WSCD2, TRIM31, QRFPR, NUCB2, SLC49A3, PIP4P2, AGXT, TBX1, TRABD2A, BHLHE22, DEFB132, CFHR4, TNS4, TRIM2, FER1L6, TXK, SIPA1, FHIP1A, RNF180, MEP1A, TARP, PCDHGA3, GPC4, HJV, SDHA, IFIT1, MSMB, ZNF208, NEBL, INSYN2B, LIME1, H1-0, CFHR5, KRT7, CHADL, PERM1, TSPYL1, FGGY, MYLK4, FREM2, GAB3, PGGHG, GLYATL1, LPXN, MRAP2, PLEKHD1, TMIGD2, OTOA, CRIPTO, COL21A1, TEKT3, KLHL3, PITPNC1, GGT6, MLXIPL, PF4V1, IRX3, RPS6KA2, CCR9, LOC391322, DNAH12, SLC10A1, RASGEF1B, STAP2, TESC, NIPSNAP3B, EPHA1, ODC1, GPT, TRAF3IP3, CLCA4, PARVG, TMEM150C, NKTR, CFHR3, DCDC2B, GFRA2, FLT3, ICA1, NSUN7, ATP6V1B2, EPPIN, RIBC1, CCDC69, CCNL2, CFAP96, ADAMTSL5, LIN7A, AQP7, KCNK16, TNFRSF13C, CRPPA, CABCOCO1, LINGO2, ADCY2, TMEM72, AKAP19, PZP, HAO1, PLCH1, MYBL1, FUT5, SLC22A2, AQP4, XBP1, FANK1, ANKFN1, CYSLTR2, ADAP1, ACY3, HES5, CUBN, COBLL1, PER1, ZNF396, SCGB3A1, ZNF577, PDE2A, DIO1, ENTREP1, CNGA1, GALNT4, CAPN9, CFAP276, ARL11, SERPINA4, BHMT2, ZNF804B, RAG1, ABHD11, DACH2, FYB1, IGSF22, CHDH, FOXI2, CD96, CXCL6, SLC37A2, GALR1, GP1BA, CLUL1, WAS, S100Z, ABRA, MYOM2, KLF2, MYCBPAP, SLC10A6, B4GALNT2, SLC51A, PLCH2, DRC1, HR, SLC17A4, TRIM55, EFNB2, KCNJ13, EZR, SLC13A2, RYR3, PATL2, ANKRD23, IGSF5, C11orf21, LCP2, ARHGAP26, CACNA2D4, KCNK10, ANXA10, TTC7A, CSF3, SLC22A7, ARHGAP8, PAFAH2, CCL15, GIMAP2, CCDC60, TEKT5, CD4, MYBPC1, ANO4, SDCBP2, GPR83, TEKT1, SPMIP4, MAOA, SLC16A9, SEMA5A, CCDC160, HPD, AMN, RBM20, PBRM1, KLHDC7A, DEGS2, CIMIP2B, PAX2, CYP4V2, SNX20, HMGCLL1, TPPP, CDHR3, S100A14, PHETA2, KCNMB4, GIPC2, SLC25A34, RIC3, SMAD6, LPL, SERPINB9, C6orf132, MLIP, RPH3A, ZNF285, BSND, DIRAS3, IKZF1, ADH6, KEL, LBH, RHOH, NBPF1, HSH2D, GNA14, C6orf52, IL5RA, RUNX2, DUOXA1, CLYBL, ENTPD3, PGCKA1, INPP5J, CD300LF, C19orf18, WFDC2, CNTN6, SAMD13, SORL1, ALDH1L1, RGPD1, FMO5, SLC9C1, TEX2, PLCD1, FUT6, BSPRY, SLC10A2, ICAM3, SLC44A4, BEX1, PLG, BHMT, TMEM38A, ZNF793, TOX3, LMNTD1, PLEKHH1, LACC1, TSSK4, ZAP70, KLF12, ASGR1, MOSPD1, F13B, CYP4X1, SLC6A14, OPRK1, ALDOB, CERKL, GRM5, CIMIP5, TMEM213, SLC7A3, HSD17B11, TTBK1, H4C8, FGF13, DPP6, SHH, FBXO16, MFAP3L, PACRG, CD37, PIK3R1, ZNF502, GPSM3, CFHR2, CIBAR2, SLC16A12, IL36R, NFKBIZ, MCF2, SHISA3, GBP7, GCM1, HS3ST5, NFKBID, RUNDC3B, LMOD2, SEC16B, SKIDA1, SHISA4, ATAD3C, BTN3A2, SLC26A5, EVL, F5, POU5F1, UGT2B4, APOA2, SESN1, RIMS2, GATA3, TM4SF5, CFAP161, MYOG, TMEM139, FYCO1, ELMO1, TMEM98, MGARP, DYNLRB2, TSPYL5, PROZ, MDM4, KRTCAP3, SLC3A1, NLRP11, UPK1B, PLA2G7, PPP1R36, PIK3IP1, TEKT2, ENKUR, SCN3A, CFAP141, ZNF154, ARMH1, CLEC17A, FGL1, FLACC1, DRC5, SLC22A13, CA3, IFNE, MYL11, RESF1, TTC39A, PLAGL1, ASPA, AKAP5, MYRIP, PDK2, CATSPERB, TSNAXIP1, SLC14A1, IL17RB, DNAH6, CLDN7, COL28A1, SLC26A9, ACSL5, RASGRP2, SLC4A1, PIP, VWA3B, KRTAP5-8, SAXO4, IL36A, TTC21A, DNAI3, JARID2, CDC42BPG, SPAG6, MYPN, TPK1, ERICH3, ACSM5, ZNF501, SLC22A1, BEST4, ACKR1, SGSM1, ZNF844, LBR, MYOM3, PAIP2B, CLCNKA, CHD1, SYCE3, PSIP1, RSPH14, DSG2, RNF125, PAPLN, SLC38A11, MIOX, IDO2, MYH2, CLDN3, PARP15, ID4, ANKRD6, KAZN, RLN2, FCRL2, ZNF98, LZTFL1, TMEM26, TLR7, SLC29A1, CCDC154, LRRC71, DRC7, LGI3, ADIRF, CFAP69, HOXB8, BPIFB1, BCAS1, KCNAB1, GABRG1, SERPINC1, DLG2, DEPTOR, AGPAT4, HYDIN, ARL14, NPAP1, ENPP5, CCL28, MYL1, LNP1, ZNF101, RAET1L, ZMYND10, CDHR5, AADAC, C6, NRROS, CD53, UROC1, TEK, KY, TRNP1, ESRRG, TNFSF10, ARHGEF37, IKZF2, FCHSD1, ZNF69, TMC7, LRRC4, TREML2, SNURF, CARTPT, CORO1A, CHL1, CAPS2, SSTR5, TMEM156, PLEKHH2, FCRLA, NR1I2, LINGO4, KCNAB3, ZNF540, DSP, FCMR, SLC28A3, CLIC6, COLEC10, ATP1B4, EDNRB, ZBTB7C, CNTRL, SGPP2, CYP4B1, STK32A, ASAH1, CCDC181, NT5E, ACADSB, ART3, ZNF665, MAPKAPK3, LURAP1, CCDC170, FNBP1, DMRTA2, CALCR, FAM149A, SLFNL1, TACR1, AGA, HACD4, KCNJ15, HDC, MYOM1, RBBP8NL, ZFP3, GUCY2D, TMPRSS13, BIN2, KCNJ5, DEFA1B, TAGLN3, LILRA2, ZNF229, HERPUD1, PRSS16, KRTAP5-9, CIMAP3, PLS1, FAM181B, SEMA3G, LRRN1, GSTA1, STK17B, SYNE3, HSF4, MAK, GRAMD2A, RFXAP, TCP10L, IGDCC3, CD5L, CFAP65, SELPLG, RHEX, PTPN22, CABP4, LHFPL7, BLK, TMEM61, PLA2G10, NEIL1, ESR1, KCND3, PLEKHN1, ELP3, SCN4B, AKAP3, ABCA8, RAMP3, ADCYAP1R1, NTF4, SLC22A6, RPP25, DPY19L2, CBY2, DYNC2LI1, SPMIP5, PLA2G3, DRC3, SNTN, LTC4S, ATP6V1G3, DUOXA2, GPR55, PPL, SEMA3E, CREB3L4, AMY2B, PASK, SLC6A19, MTURN, JAML, GALNT11, GATM, CAV3, PRRT3, PLAAT3, CNR2, SCML4, LPA, CCDC198, MOGAT3, GP5, C10orf105, SPATA18, DPPA4, SLC8B1, TENM1, SPINK4, ADAMTS13, ZNF366, TSTD1, FLRT1, MAPK13, PANK1, CCDC178, SLITRK5, VGLL2, GLYAT, ECT2L, OXCT2, CASQ1, TMEM42, RGPD8, PXMP4, SIM1, MYH1, ZNF132, PROCA1, PLAC8, TTC9, CLXN, OGDHL, SH2D1A, TSPAN10, ZSCAN1, CEP128, FAM47E, ISCU, ERICH5, MUC2, LY9, SLC16A6, LRIT3, CCDC158, PTCHD4, CBR4, INCA1, AMDHD1, SHISA6, HSPA4L, GLRX, ALB, CSRP3, DNAJA4, AMPD1, EIF4E3, GALM, DGKA, TNFRSF13B, NXNL2, SOX17, GLOD5, ABCD3, TRPV6, RERGL, SLC15A1, SATB2, SLC7A4, FAAH2, ABCA10, TMED6, NR0B2, SLC38A4, FZD9, LDHD, CYP2B6, ZNF860, ACE2, ATP8A1, OCA2, ANKK1, SLC25A15, NKX2-3, MOGAT2, CKM, ZNF544, LAX1, TAGAP, LTK, ACAA1, DRC11, CDHR1, EFCAB6, ROBO2, MCUB, SLC5A8, MYF6, NOXA1, SOD2, SOWAHB, OVOL2, SULT1A1, WFIKKN2, SLAMF1, KCNH8, PCDHA13, ADHFE1, ZNF491, CFHR1, EBF4, PDE10A, ERAP2, ZNF677, ETNPPL, ZNF433, PROC, NKAIN2, EPS8L1, HDAC7, PRKCB, LDLRAD4, MYO15A, ERVFRD-1, ZSCAN18, KCNJ3, CLCN4, MYO5B, CYP4F22, SDC4, KIF9, RALGPS1, RAC2, SLC4A11, PTPRO, FSHR, PRR29, FBLN7, SELP, IRS4, DEFB4A, SELENOV, CAPG, SCGN, AOC1, TRAF3IP2, TNF, CLTRN, SPN, FOXI1, CHN2, KLF13, LDLRAD1, UNC5D, SLC7A9, TDRD6, NALF2, ASGR2, CNTN4, CKMT2, SULT1C2, DOK7, DOCK5, RCBTB2, ARG1, SLC1A2, TENT5C, HAAO, CYSLTR1, PTPRG, SLC30A10, MAP1LC3A, NAT1, MFSD6L, LRRC19, TUBB1, MS4A2, NDRG2, PTCRA, FAM13C, AQP12B, FLRT3, UGT2B15, SRR, LAIR1, CYP3A7, PEX11G, GRAP, IPCEF1, BCAM, KLHL11, IL12RB1, DTHD1, STAR, CES3, STX18, KCNA7, SLFN11, ROPN1L, ETS1, ANK3, TREML1, MSH5, PRRT4, CD69, LRRC75B, MEF2C, CDH9, CASP1, CFAP53, CHRNB1, CACNA2D3, KCNK6, SPRY3, ITGAL, IL9R, ABCG8, WFDC1, LILRA4, MAMDC4, AKNA, EML6, IGSF11, GLTPD2, KLHL41, ACOT12, CPB2, RSPH4A, TMC5, DGKI, KHDRBS2, MIA2, TFPI2, MLLT3, IFI27, KCTD16, ZNF547, SLC39A8, PTER, UBASH3A, SLC1A1, FAM3B, NAALADL2, UGT2B10, DNASE1L3, PAQR5, TRMT9B, ADGRF1, PCMTD1, SYT10, MAP2K6, SH2D1B, SMIM5, NDST3, RAB3IP, PALM2AKAP2, TMEM220, DNASE2B, LRRC39

Column: oncotarget-08-34534-s007.xlsx-ACC-Symbol
Caption: the numbers of DE genes between highly-advanced and lowly-advanced cancers. Supplementary Tables 8 and **9**
Genes (133): ALDH1A1, NR0B1, TMEM140, DNASE1L3, ATP6V1B2, SPTLC3, KLHL3, HERPUD1, LRRIQ3, AGA, SDC4, FMO3, UGT1A9, PRLR, SLC7A4, FBXL17, CHGB, BHLHE22, SESN1, DLG2, ACADSB, CLEC10A, MIMS2, FBXO32, GATB, TEX2, STAR, NKAIN2, TTC39A, SPNS3, TSTD1, SDHA, FN3K, PTCHD4, RNF128, B3GALT2, EIF4EBP3, FAM50B, MAPKAPK3, CAB39L, COLEC10, MEF2C, ZNF385B, KLHL31, CCDC9B, TMOD1, SH2D1B, CYP3A4, ASAH1, TSPYL1, PPARGC1A, NMNAT2, ANXA4, DST, SLC16A10, CYP4V2, SQSTM1, ANGPTL1, C5orf63, AKAP6, ANKRD6, CDIP1, ISCU, PCMTD1, STARD10, KIF13B, CDH26, ETFDH, SGPP2, GAB1, RNF180, LMBRD1, DDO, SLC29A1, COQ8A, PKIG, UGT1A6, MYRIP, CTSA, ZNF396, UQCC1, CLYBL, MMRN2, MGARP, MRC1, HPGDS, HEBP1, CARD6, SHISA4, PDSS2, SYNPO, CYSLTR2, PPL, BANK1, PDK2, CYSLTR1, IGSF11, LAMC2, CLCN4, DMTN, AMIGO2, NDRG2, FBXO33, INTS9, MOSPD1, TCF4, UBXN10, SLC40A1, HFE, C1orf226, TRAF3IP2, PIK3IP1, PLAGL1, BTN3A2, PIP4P2, MPPED2, NME5, SLC37A2, SOD2, CD1C, MTUS1, MBLAC2, ARHGEF28, NR0B2, NRXN3, GPT, RARB, CD1E, CBR4, SLC30A2, FAM47E, ABCC6, ANKEF1

Column: oncotarget-08-34534-s007.xlsx-BLCA-Symbol
Caption: the numbers of DE genes between highly-advanced and lowly-advanced cancers. Supplementary Tables 8 and **9**
Genes (223): RORC, AGR2, CCL15, CRTAC1, SPMIP5, ESM1, CAPNS2, GGT6, SDCBP2, CYP2C18, IL9R, HOXB3, ADIRF, TP63, MFAP3L, CBY2, MAOA, TRIM31, BMP5, BCL2L14, EPHB6, TCN1, HMGCS2, MSMB, SMAD6, CAPN9, CLCA4, HPGD, CDH26, ZNF432, OAS1, FAM3D, DUOXA1, LRFN2, DUOX1, FAM181B, SULT1C2, FAM3B, SLC37A2, TBX1, PPM1N, LRIT3, MMEL1, KCNH4, MST1R, DHRS2, TBX3, SORL1, SNTG1, OVGP1, C9orf152, CASR, ZNF177, HABP2, SLC44A4, HAPLN1, FOXQ1, DMRTA2, DQX1, IFNE, FAM174B, EVPLL, CYP2C9, NIPAL4, ERN2, SHH, ANXA10, COL6A5, CYP4F22, KLHDC7A, IRAG2, AZGP1, ASTL, INPP5J, LUZP2, CYP4F12, AQP3, WFDC5, WFIKKN1, CDH23, SCNN1A, HSH2D, PLIN5, PYROXD2, DAZ1, RNF183, BCAM, AQP12B, CTSE, REG4, IYD, UGT2B28, GPR15LG, ZBTB7C, DUOXA2, GPR39, ATOH8, MS4A8, BHMT, LY6D, ANKK1, DUSP2, HNF4G, DACH2, PCP4L1, ID1, ACSM6, SPDEF, FSTL4, MOGAT2, SACK1E, LGALS4, CYP4F8, WSCD2, ST3GAL5, TFF2, NELL1, KCNJ15, BTBD16, SLC5A7, PLCH2, MMP10, ACOXL, SPINK7, TESC, MAGIX, PDE10A, IL20RA, ZNF737, BCAS1, MYBPC1, PLCD3, ARHGEF28, SIGLEC15, VIPR1, STK32A, BMP7, FABP6, TEKT5, PTPRR, PVALB, VSIG1, CYP4B1, SLC14A1, TFAP2B, ABCA10, SSTR5, CYP4F11, TFF1, KEL, SLC26A5, PAK5, RAPGEFL1, MUC2, HAS3, EPS8L3, CA9, ADGRV1, SERPIND1, DOK7, SPOCD1, CYP3A5, ZNF440, TMEM178A, NHERF4, KLHL31, PLEKHG7, CYP4F2, NTF4, PPFIBP2, TMC7, PLEKHH1, CACNA1D, SLITRK6, RADX, C11orf86, COL9A1, CYP4Z1, ALDH1L1, LEAP2, KRTAP5-8, CAPN14, ADGRF1, MTUS2, KRTAP5-10, C10orf105, P2RX6, PLA2G3, SRD5A2, DUOX2, KRTAP5-9, VILL, CSTA, RASSF6, TRNP1, SRGAP3, HSD17B2, SACK1C, PACRG, ZSCAN4, PLA2G10, ANKRD22, CAPN8, CAPN13, TMPRSS4, PHGR1, UGT1A1, NSG1, SLURP1, SCNN1G, FBP1, ATP10B, JMJD7-PLA2G4B, TSPAN10, PPP1R3C, NPAP1, ARL14, TNS4, LPA, BPIFB1, TOX3, INKA1, GDA

Column: oncotarget-08-34534-s007.xlsx-BRCA-Symbol
Caption: the numbers of DE genes between highly-advanced and lowly-advanced cancers. Supplementary Tables 8 and **9**
Genes (6): CD1A, CXCL5, CT83, LAMC2, SLC6A15, SLC28A3

Column: oncotarget-08-34534-s007.xlsx-COAD-Symbol
Caption: the numbers of DE genes between highly-advanced and lowly-advanced cancers. Supplementary Tables 8 and **9**
Genes (21): PBK, TUBAL3, ADH6, CES3, CDCA2, ART3, FBXO16, FAM169A, ZNF683, ESCO2, CXCL10, IFNG, PIGR, NAT1, CYP4X1, SPATA18, NLRP11, FASLG, CASP1, CXCL11, C2CD4A

Column: oncotarget-08-34534-s007.xlsx-HNSC-Symbol
Caption: the numbers of DE genes between highly-advanced and lowly-advanced cancers. Supplementary Tables 8 and **9**
Genes (119): SMYD1, TMOD4, MYOM1, DDN, SDK2, LRRC2, MYOZ2, MYOZ1, MYL2, NEXN, KLHL41, MYPN, NGF, ANKRD23, MYH2, PRG4, ARPP21, ACTA1, ATP1B4, RXRG, YIPF7, BRINP1, MYOM3, MAMDC2, MEF2C, CX3CR1, KY, SGCG, MYOG, LIPC, MUSTN1, KLHL40, SFRP1, MYH6, MYBPH, TRDN, MYH13, DES, SYPL2, SMPX, MYOZ3, ABRA, SMTNL1, KCNA7, C10orf71, CASQ1, CSRP3, MYADML2, ASB5, CAV3, RBFOX1, NRAP, SULF2, LMOD2, APOBEC2, SRL, XIRP2, TTN, MYL11, ACTN2, LDB3, LAMB4, HRC, HABP2, ATP2A1, HJV, AGBL1, SHISAL1, FCER1A, CKM, MYH1, LHX1, SLN, HSPB7, VGLL2, CAMK2A, FITM1, MYH4, MYH8, DDIT4L, DPF3, MYL3, MYH7, CACNA1S, ACTC1, CAVIN4, KLHL31, ATP1A2, COX6A2, PCDH7, PRUNE2, CACNG1, PPP1R1A, IL33, CHRND, BEST3, CASQ2, PPP1R3A, MYOT, HSPB6, CMYA5, MYBPC2, TNNI2, AKAP6, TXLNB, ANKRD2, PYGM, MYOM2, FBXO40, CA3, MYL1, NMRK2, MYOD1, MYF6, TCAP, TNNI1, HHATL, STAC3, LMOD3

Column: oncotarget-08-34534-s007.xlsx-KIRC-Symbol
Caption: the numbers of DE genes between highly-advanced and lowly-advanced cancers. Supplementary Tables 8 and **9**
Genes (282): HBG1, INSYN2B, TCEAL2, ENAM, OCLN, AQP7, ZNF471, TINAG, SLC34A1, DACT2, BTNL9, SLC13A1, OGDHL, AQP4, FREM1, HBG2, IL33R, ADCY2, CAVIN2, ATP6V0A4, PCDH10, NAPSA, DMRTA1, FOXI2, CWH43, PDE2A, SLC4A1, UNC5D, AQP1, MCF2, PLG, ARC, KL, CHST9, DSG2, ARHGEF38, TRHDE, IL17RD, FTCD, RIC3, SHISA9, CSDC2, CALCR, ATP6V0D2, KCNJ3, CDHR2, UGT8, ATP13A4, CLEC3B, SLC44A4, ZNF385B, KCTD16, SOSTDC1, STUM, MYRIP, DNASE1L3, TREH, NR3C2, FOSB, EDAR, TRPM3, ALDOB, DDIT4L, FRMD1, COL4A4, CA4, EDNRB, PIP5K1B, SEMA3D, HEPACAM2, FSTL4, KCNJ15, SLC16A9, FLRT3, SIM1, ASPG, FREM2, PCDHGB5, TPPP, ARPP21, CHRM3, GABRB2, HSPA4L, PHYHD1, EML6, SLC22A8, CLCNKB, GGT6, SLC27A2, CRTAC1, ADCYAP1, GSTO2, APOLD1, TEK, C14orf180, C1orf210, MGARP, CLTRN, QRFPR, REN, MAPT, WDR31, TSPAN7, PKHD1, RASEF, SLC22A6, SLC9A3, HSD11B2, SLC13A2, PDK4, MAL, SLC6A18, OVOL1, SLC22A13, SLC25A48, HMGCS2, LDHD, SNURF, NPR3, TMEM252, MIA2, SLC5A8, SLC22A24, IRF6, BEX1, DCAF12L1, NCR3LG1, SGSM1, BSPRY, CCDC158, FGF12, TMEM82, CLDN8, TOX3, TMEM38A, FRMPD2, CGN, ACE2, HMGCLL1, MAP7, CCSER1, SYN3, FAM47E, CDKL2, RERGL, FOXI1, GYPA, SLC10A2, RBP7, CRHBP, COL25A1, PRR15L, DMKN, CYS1, PANK1, CD300LG, HLF, PAQR5, ASXL3, SLC5A1, ALDH1L1, BMP5, TESC, FABP4, FAM86B2, PLS1, AK7, ERICH5, MGAM, ABCA8, GRM3, SCN2B, TMEM72, FCN2, TEKT2, F11, DHDH, GALR1, CENPV, L2HGDH, ANO4, GRIK3, IQSEC3, LRRC19, SLC22A12, OTUD7A, BSND, ECRG4, LIN7A, CDC42BPG, SCN4A, LARGE2, ACADL, SLCO2A1, TACR1, NSUN7, RNF43, SLC18A2, SLC6A19, PAIP2B, SLC16A12, CDH9, ACADSB, EMX2, PTH1R, RASSF10, FHIP1A, RPS6KA6, PCK1, SCGN, GBA3, ANK3, GALNT15, ZBTB16, MYL3, ZNF366, GLS2, ACSS3, WDR72, CYP4A11, CDH4, TMEM174, HAO2, TMEM213, PTPRG, ALDH6A1, G6PC1, STK32A, CYP39A1, VIPR1, SULT1C4, EMCN, TRIM2, ZDHHC15, ENTREP1, CYP3A7, SPX, FRMD3, CDH16, ENPP5, CMA1, SEMA6D, ESRRG, ADCY5, SUCNR1, SACK1F, MYH8, ADAMTS16, MUC20, AGTR1, AVPR1A, PPARGC1A, SLC3A1, RAP1GAP, CACNA1D, CTSG, AIF1L, HS6ST3, SEMA3G, CASR, TMEM150C, PTPRB, SCN4B, ATP2B2, CNGA1, PCDHA13, SLC22A2, SLC10A6, SOWAHB, SLITRK5, PTPRR, CNTNAP5, AJAP1, THSD7A, MIOX, SLC17A4, SST, F2RL3, ARHGAP8, TMEM125, ABCG2, ATP6V1G3

Column: oncotarget-08-34534-s007.xlsx-KIRP-Symbol
Caption: the numbers of DE genes between highly-advanced and lowly-advanced cancers. Supplementary Tables 8 and **9**
Genes (883): IGSF5, COBLL1, LNP1, LYG1, SLC25A48, BARX2, ZSCAN1, EFEMP2, TMEM220, INCA1, CHN2, CHADL, VSTM2A, PLCH2, TNF, MST1R, FSHR, ATP8A2, CAND2, C1QL3, EPHA1, DNAH2, HCAR3, PCDHB15, FAAH, ZBTB16, RAB25, QRFPR, MYO15A, FHL1, AQP1, TMEM25, KANK3, SPMIP6, IL7R, TUBB3, ABHD1, MROH7, HS3ST1, CFAP46, GPM6B, TMEM252, RAP1GAP2, CWH43, KCNH8, GPC4, C17orf107, LILRA4, KLF4, ITGB8, ZNF541, PCDHGA3, CKMT1A, PLEKHH1, KLF15, DNASE1L3, MYH8, MTURN, KCNE1, ZNF320, LFNG, KRTCAP3, KCNMB4, ILDR1, PRICKLE1, PLAAT5, EPPK1, SOSTDC1, COLEC11, AMN, PRR15L, SCARA3, JAML, SMAGP, ULK2, NAT8, SMIM5, EVA1C, VWCE, APOL1, AKAP5, SGSM2, SFTA2, UBXN10, ATG16L2, ZNF471, SAPCD1, TSPYL5, DRC3, RBP4, EZR, AKR7L, RAB20, PLEKHG6, LAMB4, LPL, CYSLTR2, SLC39A4, LIME1, PKD2L1, IPCEF1, CFAP77, SLC38A11, PLEKHN1, CAMK2B, RAB19, WFDC2, TBX6, CCDC13, HR, RNF183, PEX11G, RGS12, ECHDC3, ENTPD2, KL, PIK3R5, SERPING1, GRHL3, FUT6, ZNF69, CATSPERB, NPR3, CRPPA, EVC, CATIP, ZNF285, ZNF684, SIGLEC8, CDO1, MFSD6L, TMEM42, DNAI3, RAET1L, TBC1D4, ABHD11, SERPINA1, SLC16A9, MEIOB, LTC4S, TCTA, CXCL6, MAK, ATP6V0A4, PCK1, CACNB2, AK7, FAM167A, ZNF501, CARD14, NGEF, PLCL1, AKR1E2, RIC3, CYSRT1, CRACDL, TMEM82, AMT, TMEM61, SPATA18, FUT3, WFIKKN2, PLPP7, ELFN2, PTCHD4, CRIP1, SOWAHA, MYH14, AOC1, ZNF229, C3orf18, SPON1, ZKSCAN7, PTGER2, FHDC1, CYP27A1, MAL, SLC22A7, PER1, MTCL3, CFAP90, ZNF433, CXCL1, CACNA1D, KLRB1, MT1E, FUOM, CYP27C1, CHRNB1, TMEM150C, CD164L2, SYCE3, IGFBP6, FIBIN, DUSP15, ASRGL1, M1AP, APBB1IP, GOLGA6L10, UPB1, BAMBI, TPK1, PLEKHB1, PDE6G, CETP, SLC15A3, SPHK1, GALNT16, PRRG2, LMTK3, GAL3ST3, CD1E, LRP2BP, ZNF660, FANK1, LRRC75B, SLC5A1, PAPLN, NHERF4, CCR9, CLTRN, LRRC19, C1orf87, SIGLEC15, MAPK4, RCAN1, RUNDC3B, PTPRO, PHYHIP, DTX3, GSTO2, CFAP157, GBA3, ZIK1, POU2AF3, SLC9C1, LHFPL3, ZNF547, LRRN1, NPAS3, FCGR2C, KIF9, LILRB5, SLC22A3, BHMT, SYNGR1, MXRA8, SLC15A1, CCNP, NLGN2, NLRP6, MCUB, IYD, FOXA3, TNFRSF6B, KLKB1, KCNH7, GLOD5, TRO, CTSF, LTK, MSLN, COX6B2, DRC7, FTCD, PERM1, ARPP21, CABCOCO1, GALNT5, CKMT1B, PKHD1, MAPK10, TPSB2, PCDH10, MASP1, ARHGEF38, CAPS2, KRT7, DIRAS3, ABCG8, PRPH2, PGM5, MUC1, KCNS1, SLC13A1, SYPL2, CFAP43, SRGAP3, SCN10A, TMPRSS6, TREH, DPEP2, CFAP96, MOGAT3, ARHGEF19, WSCD1, SLC6A19, SCGB3A1, DRC1, BICDL2, C16orf86, NEIL1, SPMIP8, TJP3, CLDN7, FAM47E, TAFA1, ZNF844, RGN, ITGAD, LAMC2, TSLP, EFNB2, SLC25A34, CDHR5, SYNE4, EMX2, MYO15B, TTBK1, PM20D1, DMRTC1B, TNFSF13, TSNAXIP1, COXFA4L3, ZFP28, KDF1, TUBB1, CFAP53, PLEKHA7, NAALADL2, EDAR, PSORS1C2, ZNF418, NICN1, FCER1A, ZNF577, AADAT, CLIC6, AGR3, GRM5, ATP6V0D2, KAZN, VSTM2L, TNFSF10, SLC6A16, FOSB, CFAP70, LIX1, ZNF334, RASGEF1B, SCEL, ESYT3, CHDH, ATOH8, ASPA, GIPR, WFDC5, GRAMD2A, C4A, PTN, PDZRN3, PRSS16, NPAP1, TSSK4, AMY2B, RSPH14, TRABD2A, CAPG, SATB2, EVPLL, RPP25, ST14, C6orf132, AQP5, GCM1, TTC9, OXCT2, ZNF154, MAMDC4, TNNI3, NEBL, UGT2A1, CABP1, SPAG8, SLC52A1, ZSCAN18, AMY1A, RYR3, PLEKHH2, CHL1, TACSTD2, FKBP1B, PIGR, GALNT11, CAVIN3, ARHGEF37, FAM131C, CDH9, FBXO27, SYT12, TPPP, SIGLEC6, HPCA, IHH, PHYHD1, RDH5, SEMA5A, ZNF793, STK32B, GPR173, INSYN1, PEG3, RCBTB2, THEMIS2, PROM1, CCL18, EPHA7, SAMD13, SLC51A, FOS, IGSF22, SYNGR3, COBL, FNDC11, RDH12, B4GALNT2, GPR62, KLF8, REG1B, NSUN7, MT1M, HAO2, TSPAN1, HGFAC, PCP4, RPS6KA2, ZNF860, MYLK4, S100A14, ID4, CIMAP3, MYL3, SBK1, NKAIN3, LRRC43, RETREG1, SLC15A2, ALK, RIPOR2, MAPK15, KLRG2, DNAJC28, PPM1E, CCDC158, IRX5, SPAG17, ZNF439, COL9A2, SLFNL1, MS4A2, ADIRF, C9orf50, CD300LF, TPSAB1, HTRA4, ARVCF, ZNF625, HS3ST5, COL28A1, AGPAT4, SCD5, ACADL, MROH8, BCAS1, KLF2, SACK1F, HDC, SLC16A6, ADAMTS16, CCND2, SYTL2, DCSTAMP, MEP1A, CDHR2, CFD, NFKBID, OCLN, ARHGEF16, ADCY2, LRRN4, ADAM28, KCNK15, ECRG4, MPV17L, CADM4, SRL, BEST4, CABP4, PDE8B, FBP1, CCN6, SHH, ZNF385B, PJVK, RLN2, TFCP2L1, KCNK5, CKB, BEAN1, SLC8A2, IL17RB, ZNF853, PLA2G7, PILRB, SPAG6, DSC2, PF4V1, SLC8A3, MUC12, FAM3D, PLAAT3, AIF1L, CCL28, EPS8L1, TRIM10, LCN2, TTC22, CCDC39, HYDIN, DOK7, ZNF544, RORA, CRIP3, ALS2CL, SECTM1, TMEM171, EGFL8, CCDC8, GUCY2D, MIOX, MAOB, SPNS3, CORIN, OVOL2, CXCL5, MMP15, PRRT3, SKIDA1, SERP2, PITPNM3, LURAP1, RALGPS1, SPTBN5, TLE2, FOXQ1, CXCL3, IL20RA, DMKN, C1orf210, USP2, ANK1, DNASE2B, ACSS3, EDN2, PIP5K1B, SLPI, CNTN6, TNFSF12-TNFSF13, RIMS2, GFAP, CDKN1A, SLC5A8, SYT10, DACT2, CPO, GPRIN2, KLHDC7A, H1-0, ICA1, CIMIP5, TENM1, KCTD14, LILRA2, VENTX, ACAT1, ZNF789, SH3GL2, GALNT9, TLDC2, ALOX15B, TNFAIP6, ENO3, IL33R, ATP13A4, DNAH6, TMEM163, CRACR2B, CFAP65, PXMP4, SLC44A4, ZNF677, SLC22A24, ST6GALNAC5, MATCAP1, IFI27, LRRC56, RASL10A, BCL2L10, WDR72, ZNF502, CCDC68, CPA3, LDHD, RS1, ZFP3, FLACC1, FNDC4, ABCA8, KCNJ5, AKAP3, TEKT2, BNC1, ABI3BP, FZD1, LRRC39, PRR29, GDF5, FGF13, CFAP20DC, ZNF135, PLAG1, GIPC2, UNC5D, HYAL1, LARGE2, IL36R, GRHL1, ACSM1, CNTN4, PLCD1, TMPRSS2, ATP2C2, NLRP9, SCHIP1, SLC39A8, DLEC1, SHISA2, WFDC1, PKP3, CBLC, ZNF671, ALDH1A3, OVOL1, GGT6, NFKBIZ, AKAP12, UTS2R, RAB3IP, RIPOR3, CLCNKA, ZNF549, MYOM3, ADRB2, ABRA, ABAT, PHETA2, MAGIX, CITED4, ZNF772, ZNF582, FCGR2B, GPER1, ACSM5, ARMC3, DNAAF1, MLIP, DNAI7, IRX3, KCND3, ZNF540, TESC, NECAB1, TSPOAP1, SLC37A2, SCNN1A, ODC1, SLC22A2, MAP1LC3A, CORO6, STK33, GRID2IP, FLRT3, MESP2, MACC1, HLA-G, CFAP69, FLVCR2, ACAA1, EFHD1, TMEM125, POU5F1, TMEM71, ATP8A1, SLC4A11, MLXIPL, FRMD1, TRIM15, ZMYND12, ZNF331, CYP8B1, IL17RD, ACY3, ZNF234, TMEM200B, CDH23, SLITRK4, B3GNT7, NINL, KLHL41, TRPM3, TRIM50, CCDC181, ZNF662, SLC25A47, PROC, THNSL2, FREM1, C6, RHEX, GLYAT, KRT1, RELN, CASZ1, EMX1, CST6, ADAMTS13, CD200, HS3ST2, PTH1R, IL12RB2, RGL4, SHROOM3, CYP3A5, SULT1C4, MYO5B, DNAJA4, SYNC, FAM50B, WNT2, LACC1, MYH3, CTSG, SEC16B, DPP4, IMPG1, DYNLT4, UNC79, AKR7A3, PAX2, ESRP1, GALNT3, ALPK3, DPY19L2, CDH22, SLC2A9, TMEM213, PPP1R36, SLC34A2, TTLL2, SLC6A20, OXT, ZMYND10, FAM81B, LYNX1, TRIM55, TRIM2, RRAD, GPR17, ANKRD29, NOSTRIN, TENT5B, LOC391322, ZNF211, CCL17, NRXN3, ATAD3C, CDC42BPG, C19orf33, ZNF132, CCDC178, ADAP1, SCN11A, CPT1B, TFEC, CACNA2D3, GATM, SPATA12, B3GNT3, MASP2, SLC1A3, IFNE, KCTD16, PROCA1, EREG, SLC18A2, PALM3, CTF1, FREM2, CMA1, SRR, EFCAB6, FMO5, TLE4, DRC11, JHY, SLIT2, SLC2A4, ASXL3, HFM1, EVC2, GRIA4, REG1A, DSP, PLIN5, DRICH1, TRHDE, UPK1B, WNT5A, CCDC146, ABCG5, PTPRN2, ANXA3, FBLN7, KRT19, NICOL1, NKAPL, PGGHG, PIP, ACAD8, ADAMTSL5, DCAF12L1, CCDC198, PPP1R3G, BMP6, DTNA, NBL1, RASSF10, MST1, KATNAL2, TDRD6, AXIN2, SDR42E1, CLDN3, FGFBP1, CHIT1, ENTPD8, CLCNKB, SHISA3, CXCL2, CHRNA1, C11orf52, DYNC2LI1, SLC6A12, IRF6, PLAU, TMEM98, DRC2, CFB, FMO2, MAPK13, TUB, BSPRY, TRIL, TMC4, NOL4, OTOA, SLC49A3, SPON2, GRAMD1C, RIMS3, MORN5, WFDC12, NXNL2
